Paper: PMC5799362
Gene lists read by software from the paper's tables and supplementary files (Rummagene). Names were converted to human gene symbols, whatever the organism studied; row order is not kept.

Column: 41598_2018_19201_MOESM8_ESM.xlsx-Tabelle1-Unnamed_1
Caption: of uAUG targets were amplified individually from every cancer DNA (see also Supplementary Table **7**)  Supplementary Table 7
Genes (136): ABL1, ABL2, AKT2, ALK, AR, ARPC1A, AURKA, BAG4, BAZ1B, BCL2L2, BIRC2, BLK, BMX, BTK, CACNA1E, CAMKK2, CDK4, CDK6, CHD1L, CLK1, CLK3, COPS3, CRKL, CSK, DDR1, DDR2, DYRK1A, DYRK1B, DYRK2, DYRK3, EFEMP1, EFNB3, EP300, EPHA3, EPHA6, EPHA7, EPHB1, EPHB4, EPHB6, ERBB2, ERBB3, ERBB4, ETV1, FADD, FER, FGFR1, FGFR2, FGFR3, FGFRL1, FGR, FRK, FYN, GATA6, GPC5, GRB7, HCK, INSR, INSRR, ITK, JAK2, KDR, LCK, LMTK1, LMTK2, LSM1, LTK, MAP2K2, MAP2K3, MAP2K5, MAP2K6, MAP3K5, MATK, MET, MITF, MTDH, MUSK, MYCL, MYCN, NCOA3, NEK1, NEK10, NKX2-1, NKX2-8, NRP1, NRP2, NSD3, NTRK2, NTRK3, PAX9, PDGFRA, PDGFRB, PDGFRL, PEAK1, PIK3CA, PLA2G10, PLK4, PTK2, PTK2B, RAB23, RAB25, RELA, RET, ROR1, ROS1, RPS6KB1, RUVBL1, SHC1, SHH, SKP2, SRC, SRMS, STARD3, STAT5A, STAT6, STYK1, SYK, TEK, TESK1, TESK2, TIE1, TNK2, TRIM27, TTN, TWF1, TXK, TYK2, TYRO3, WEE1, WEE2, YAP1, YEATS4, YES1, YWHAZ, ZAP70, ZNF217, ZNF639

Column: 41598_2018_19201_MOESM2_ESM.xlsx-Tabelle1-Unnamed_1
Caption: consensus sequences (uKozaks), a PCR-based, multiplex identifier (MID)-tagged deep sequencing approach was established (Fig. **1**)  Supplementary Table 1
Genes (212): ABL1, ABL2, AKT2, AKT3, ALK, AR, ARPC1A, AURKA, AXL, BAG4, BAZ1B, BCL2L2, BIRC2, BLK, BMX, BTK, CACNA1E, CAMKK2, CCL4, CCND1, CCND2, CCNE1, CDC6, CDK4, CDK6, CHD1L, CKS1B, CLK1, CLK2, CLK3, CLK4, COPS3, CRIM1, CRKL, CSF1R, CSK, DCUN1D1, DDR1, DDR2, DSTYK, DYRK1A, DYRK1B, DYRK2, DYRK3, DYRK4, E2F3, EEF1A2, EFEMP1, EFNA3, EFNA4, EFNB3, EGFR, EIF5A2, EMSY, EP300, EPHA1, EPHA10, EPHA2, EPHA3, EPHA4, EPHA5, EPHA6, EPHA7, EPHA8, EPHB1, EPHB2, EPHB3, EPHB4, EPHB6, ERBB2, ERBB3, ERBB4, ETV1, FADD, FER, FES, FGFR1, FGFR2, FGFR3, FGFR4, FGFRL1, FGR, FLT1, FLT3, FLT4, FRK, FYN, GATA6, GOLGA5, GPC5, GRB7, HCK, IGF1R, IGF2R, INSR, INSRR, IRS1, IST1, ITK, JAK1, JAK2, JAK3, JUN, KDR, KIT, KRAS, LCK, LMTK1, LMTK2, LSM1, LTK, LYN, MAP2K1, MAP2K2, MAP2K3, MAP2K4, MAP2K5, MAP2K6, MAP2K7, MAP3K5, MATK, MDM2, MDM4, MED29, MERTK, MET, MITF, MST1R, MTDH, MUSK, MYC, MYCL, MYCN, NCOA3, NEK1, NEK10, NKX2-1, NKX2-8, NRP1, NRP2, NSD3, NTRK1, NTRK2, NTRK3, OBSCN, PAK1, PAX9, PDGFRA, PDGFRB, PDGFRL, PEAK1, PIK3CA, PLA2G10, PLK4, PPM1D, PRKCI, PTK2, PTK2B, PTK6, PTK7, RAB23, RAB25, REL, RELA, RET, ROR1, ROR2, ROS1, RPS6KB1, RUVBL1, RYK, SCYL1, SHC1, SHH, SKP2, SMURF1, SRC, SRMS, STARD3, STAT5A, STAT6, STYK1, SYK, TCIM, TEC, TEK, TESK1, TESK2, TIE1, TNK1, TNK2, TP53RK, TRIB1, TRIM27, TTK, TTN, TWF1, TXK, TYK2, TYRO3, WEE1, WEE2, WIF1, YAP1, YEATS4, YES1, YWHAB, YWHAQ, YWHAZ, ZAP70, ZNF217, ZNF639

Column: 41598_2018_Article_19201.nxml--Unnamed_0
Caption: We then selected 33 uAUG and **2**  Summary of verified uORF-associated novel mutationsATTGTGATAACGttgTgtATGA
Genes (5): BLK, CHD1L, EPHB1, JAK2, MAP2K6

Column: 41598_2018_19201_MOESM10_ESM.xlsx-MuSE-Unnamed_4; 41598_2018_19201_MOESM10_ESM.xlsx-MuTect2-official_gene_symbol; 41598_2018_19201_MOESM10_ESM.xlsx-SomaticSniper-official_gene_symbol; 41598_2018_19201_MOESM10_ESM.xlsx-VarScan2-official_gene_symbol
Caption: reported variable numbers of somatic variants, ranging from 100 for the MuSE tool to 1**9**  Supplementary Table 9
Genes (58): AASDH, ATG4A, ATP5MG, ATXN7L1, BLM, CADM2, CBLB, CCDC125, CCL4L1, CDH10, CRB1, DOK6, EPHA6, ESR1, FOLH1, FOLR3, GRAMD2B, GRIP1, HTR3D, IL22RA1, IMP4, ITPRID2, KEAP1, LCN8, LMAN2L, LRRC2, LYSMD4, MED20, N4BP2L2, NAE1, NBN, NEDD4L, NEK6, PFKFB4, POFUT3, POU2F2, PRR30, RAB3C, RAB3IP, RNASE8, RNF32, RPL10, RXRB, SLC2A2, SPECC1L, ST8SIA1, TAX1BP3, TLE4, TM7SF3, TMEM74B, TXK, XKR5, ZNF26, ZNF300, ZNF415, ZNF431, ZNF454, ZNF667
